Paper: PMC8261504 (part 160 of 183)
Source: Rummagene, which extracts columns of genes from supplementary tables. Genes are given as human symbols even where the study used another organism, and not in the table's order.

Column: ADVS-8-2101458-s006.xlsx-S_Table_8_1_TCGA-Unnamed_399
Caption: Supporting Table 8.1  Click here for additional data file
Genes (235): AASDHPPT, ABHD11, ACTG2, ADCY9, ADRM1, AK4, AKAP12, AKR1C1, ALDOC, AMBP, ANKRD1, ARCN1, ARG2, ARHGAP1, ARHGAP25, ARPP19, ATF7IP, BCAT1, BCL2L11, C11orf71, C1QBP, CACNA1I, CARD8, CCDC144A, CCN2, CCND3, CCR1, CD164, CD36, CDC23, CDC25A, CDC42, CHAF1B, CHRNB1, COLQ, COXFA4L2, CREBRF, CRYBA4, CRYM, CSRNP1, CTDSP2, CTSC, DCTN1, DENND3, DERL1, DOCK4, DOCK9, ECHDC1, EIF1AX, EIF2AK3, EIF3J, EMP1, EVI2B, EZH2, FBXW10, FEM1A, FGF5, FLI1, FNIP2, FOXM1, FRMD4B, FTO, FUT6, GINS2, GLIPR1L1, GNB1L, GOLT1B, GOT1, GPR12, GPR161, GPRASP1, GTF3C3, H3C8, HCCS, HCFC2, HCRTR2, HIPK1, HLX, HMG20A, HMGXB3, HNRNPH3, HOXD3, HS2ST1, HSPA4L, IGSF21, IGSF6, IL1B, IL6, ILRUN, INTS13, IQGAP1, ITGAV, ITPKA, KANK1, KATNBL1, KIR2DL2, KISS1R, KRT13, LARS1, LHFPL6, LIF, LIMK2, LMO4, LMOD1, LTB4R, LYSMD3, MAD2L2, MAP2K3, MAP3K2, MAP4K4, MARCKS, MBP, MDFIC, MEIS1, MEST, MIA2, MINAR1, MLKL, MME, MND1, MPDU1, MRPL42, MUC19, MX2, MYDGF, MYEF2, MYH14, MYH9, NDUFS8, NEU2, NFIB, NFKBIZ, NLRP8, NUP155, NWD1, OGFRL1, OR2G6, OR52B6, OTUD4, PARN, PDLIM1, PECAM1, PGM2L1, PIEZO1, PITPNB, PITX1, PLBD1, PLD1, PLIN2, PLK3, POLB, POLR2J2, PPFIA1, PPP3CB, PPP5C, PRDX3, PRR18, PSMB7, PTP4A2, PTPRCAP, PTPRD, PTS, PUS7L, RAB3GAP2, RASSF5, RBM47, RFC5, RHBDF2, RHOH, RNF41, RPA1, RPS27L, RPS4X, RRM2, RRP12, RSPO2, SACK1A, SCUBE1, SERPINE3, SERPING1, SETD2, SFPQ, SH3BGRL, SHC1, SIAH2, SIPA1, SLBP, SLC26A1, SLC26A3, SLC2A11, SLC2A3, SLC31A1, SLC39A8, SLC44A2, SLC44A5, SLC45A1, SLC7A6, SMIM2, SOCS4, SPA17, SPAG1, SPIN1, SQOR, SRC, SSBP1, ST18, SUPT16H, SYT9, TCN2, TGM1, THRAP3, TIGAR, TMEM132E, TMEM135, TMEM158, TMSB15A, TNS1, TOM1, TRAP1, TRPV4, TUBGCP3, UBE2D3, UQCC3, USP34, USP6NL, VPS28, WEE1, XIAP, YWHAQ, ZHX3, ZMYM2, ZNF324B, ZNF524, ZNF593, ZNFX1

Column: ADVS-8-2101458-s006.xlsx-S_Table_8_1_TCGA-Unnamed_400
Caption: Supporting Table 8.1  Click here for additional data file
Genes (235): ACAP2, ACAT2, ACO1, ADAM28, ADGRE2, ADGRE3, AK1, AKR1C3, ANAPC16, ANKRD11, AP3S2, ARFGAP1, ARHGAP42, ARHGAP8, ARL1, ATP2A2, ATP8A1, ATRN, ATXN3, AURKB, BCL11B, BHLHA15, BICDL1, BZW2, C18orf32, C1R, CAPN7, CCDC85B, CCDC93, CD2BP2, CDC16, CDH1, CDK14, CEP170, CFB, CFP, CHML, CITED2, COL11A1, COL11A2, COL15A1, COL4A1, COL4A3, CORO1A, CORO2B, COXFA4L2, CUL3, CUL4B, CXCL1, CYB5B, DCTN1, DDC, DDIT3, DECR2, DENND1A, DKC1, DUSP18, ECE2, ECHDC3, EGFR, ELP2, ENDOG, ENTREP1, ERI3, EVI2B, FAM8A1, FBLN2, FBXL16, FDXR, FTSJ3, FZD10, GAGE7, GCH1, GDE1, GFRA1, GGCT, GOT2, GRHL2, GRK4, GRN, GSR, GTF2H1, GTF2H4, H2AC8, HIVEP2, HNRNPM, HOXA1, HPX, HSD17B4, HSPB6, IDUA, IER5L, IFT57, IFT74, INAFM1, KANK3, KIR2DL3, KLF3, KRT13, LAIR1, LAPTM4B, LARS1, LGALS3BP, LOXL1, LPCAT1, LY6E, MAP4K1, MAP4K4, MCM6, METTL13, MINDY1, MND1, MPHOSPH10, MPZL3, MRI1, MRPL15, MRPL4, MST1R, MUC2, MX1, MXD4, MYC, MYOF, NAA50, NANP, NAT9, NCOR1, NDUFB7, NFIX, NONO, NPM1, NT5DC2, OR10A2, OR6K3, P4HTM, PAFAH1B1, PAPSS1, PARP9, PAX9, PAXIP1, PDS5A, PGAP6, PHF21A, PHLDB2, PIK3C2G, PIR, PITPNC1, PLCG2, PLEKHG7, PLXNA2, POLR2H, PPP1R3C, PRDX4, PRKRA, PRX, PSMA1, PSMF1, PTGFRN, PUF60, RAB23, RARRES1, RBFOX2, RBMX2, REEP1, RELL1, REM2, RNH1, RPS18, RPS19, RPS29, RRP1, SAP30, SEC22A, SERPINF1, SEZ6L2, SLC12A7, SLC13A2, SLC25A34, SLC3A2, SLC5A3, SLIRP, SMCR8, SMG6, SMPD1, SMYD2, SNX10, SPINT2, ST6GALNAC6, STEAP1, STIP1, SUCLA2, SUCO, SUMO1, SVIL, TAGLN, TAGLN3, TANK, TAOK2, TARBP2, TBX20, THSD1, THUMPD3, TIA1, TLN1, TLR7, TM2D3, TMEM164, TMEM243, TMSB15A, TNC, TNFRSF10B, TOR3A, TPM2, TRIM21, TRIM44, TRIM73, TRPM8, TST, UBE2D4, UBE2N, UPB1, USP47, UTP3, VIM, VTN, WDR77, WIPI1, XPOT, YWHAB, ZNF165, ZNF189, ZNF234, ZNF354A, ZNF473, ZNF507

Column: ADVS-8-2101458-s006.xlsx-S_Table_8_1_TCGA-Unnamed_401
Caption: Supporting Table 8.1  Click here for additional data file
Genes (230): A1BG, ACOT6, ACP3, ADAMTS4, AK5, ALDH7A1, ALDOB, ALOX12, ARL9, ARMCX6, ASB6, ASL, ATP1B3, ATP6V0D1, ATR, AURKA, B3GAT1, B3GNT4, B4GALT1, BFAR, BMP4, C11orf68, C20orf96, C7orf25, CAPG, CASP8, CCNA2, CDC40, CDC6, CENPM, CHD5, CHRNA6, CKAP4, CLK1, CLMN, COL4A4, COLEC12, COPS8, COX4I1, CSRP2, CTTNBP2, CYP2A6, CYP4B1, DAZAP2, DCBLD1, DCBLD2, DCTN6, DCXR, DEK, DHFR, DOCK4, DOLPP1, DTYMK, DVL2, E2F4, E2F7, EBF1, EIF4A1, EIF4B, EIF4E2, EIF4G3, ELK3, ELOVL7, EMC1, EMC8, EPN3, ERRFI1, ESYT3, ETNK1, EXOC1, FAM163A, FAM89A, FARS2, FARSA, FCGRT, FNTA, GALNT12, GATA3, GDF15, GDI1, GJC3, GNA13, GPR132, GPR35, GPR65, GPRC5C, GTF2B, GUSB, HAS2, HBP1, HCLS1, HSPA2, HSPB8, HYCC2, IFT56, IL17RB, IL38, IL4R, IL6ST, KCNK5, KCNMB2, KICS2, KIR2DL4, KLHL20, LEMD3, LIFR, LIMK2, LMO4, LYST, MAP2K3, MARK3, MASTL, METTL27, MRC1, MRPS17, MRPS31, MTUS1, MUC20, MXRA7, MYL6B, NCOR2, NDUFA2, NID2, NLN, NMT2, NOSIP, NREP, NUDT19, NUMB, NUP62, NUTF2, OR6C2, OR6Y1, OXA1L, PADI2, PARM1, PDCD4, PDE8A, PELO, PHETA2, PHTF2, PLCXD3, PLEK2, PLTP, PLXNB2, PM20D2, POLR1F, POLR2H, PPP4R2, PTBP2, PTBP3, PTP4A1, PTPRR, PYCARD, RBMXL1, RBPJ, RCN3, RETNLB, RETREG3, RGS13, RIPK4, RNH1, RPL27, RPL35A, RPL37A, RPRD2, RTCA, SACK1D, SDCCAG8, SERPINF2, SERPING1, SGF29, SIGLEC15, SIK3, SIRPA, SKA2, SLC12A1, SLC1A3, SLC25A24, SMARCD1, SNAI2, SNRNP200, SNRNP40, SNRPA1, SNX6, SPATA13, SPG11, SRGAP3, ST13, STIM1, STMN2, SWAP70, SYT6, TAAR6, TAP1, TATDN2, TCIRG1, TGFB1I1, TGFBR3, THBD, THBS1, TIE1, TLR3, TM2D1, TMEM161A, TMEM218, TNFAIP3, TPM1, TRAF1, TTLL1, TUT1, TXNRD1, UBE2G2, UPB1, UPP1, UQCRC2, VAMP2, VPREB3, WDR26, WDR77, WEE1, WNT10A, XPA, ZDHHC24, ZFAND4, ZFPM1, ZNF133, ZNF462, ZNF511, ZSCAN18

Column: ADVS-8-2101458-s006.xlsx-S_Table_8_1_TCGA-Unnamed_402
Caption: Supporting Table 8.1  Click here for additional data file
Genes (237): ABRACL, ABTB3, ACAP2, ACTN1, ADCY9, ADGRB2, AGPAT5, AIFM1, AKAP12, ANGEL1, AQR, ARAF, ARID5B, ARL15, ARL6IP6, ARMC3, ASAH2, ASCL1, ATP5F1A, ATR, BACE2, BDH2, BMP3, C1QC, C1orf116, C8orf33, CALD1, CAPG, CASP6, CCL13, CCNA1, CCNB2, CD99L2, CDC37L1, CFAP45, CFHR1, CHRM3, CHRNA7, CLDND1, COL14A1, COL5A1, COL8A1, COLGALT2, COQ3, CRYAB, CYB5A, DDX10, DDX27, DEK, DHFR, DLEC1, DLX1, DTX3, DTX3L, DUSP5, EEF2K, ELOC, EP400, ERGIC1, ESYT3, FAM86B1, FECH, FGD4, FKBP1A, FLNC, FN1, FOXO6, FUS, FXYD6, FYB1, GABPA, GABRA1, GALR3, GANAB, GGCT, GNB4, GNB5, GTF2A1, H2AC25, HECA, HES1, HMCES, HOXD12, HRAS, HSD17B8, HSD3B7, HTATIP2, ICOSLG, IL37, INTS4, IPO5, IRAK3, IRF6, ITIH3, JAG1, KAZALD1, KCTD2, KIR2DS1, KRT33A, KRT8, LAMC1, LAPTM4A, LBR, LDLR, LGALS8, LIMS1, LONP2, LRPPRC, LSM4, MAN2A1, MAP4K4, MAPKAPK2, MATK, MC5R, MCEE, METRNL, MREG, MS4A2, MTHFS, MUC21, MYCL, MYO18B, MYO1E, NDRG1, NECTIN4, NPAT, NR1H3, NR1H4, NRG4, NRIP1, NRP2, NTRK2, NUDCD3, OASL, OPRPN, OR10AD1, OR6C4, P3H1, PAFAH1B1, PAK3, PAQR3, PCMTD2, PFKFB3, PHLPP2, PIGM, PLAT, PLK4, PMS1, POLB, POMT2, POU6F1, PPM1A, PPP2R1B, PPP2R5C, PRIM2, PRMT7, PRR4, PRSS23, PTEN, PTGER2, PTGR1, PTPRR, QRSL1, RAB31, RAB3B, RAB3GAP2, RAF1, RARB, RAX, RBM12, RBM25, RBM39, RHOJ, RPL23, RPS19, RRN3, RRS1, RYK, SAMHD1, SAR1B, SEC13, SEC63, SERPING1, SH3GL1, SLC16A3, SLC1A4, SLC20A1, SLC41A2, SLC7A6, SLCO5A1, SMIM26, SNAI2, SNAPC3, SNCG, SNX24, SORL1, SP110, SPCS3, SRP9, SRPK1, SSR3, STK10, STX11, STX5, STYXL1, SUPT20H, SYDE1, SYK, TAFA5, TBP, TGS1, THOC2, THUMPD3, TK2, TMED2, TMEM132A, TMEM14A, TMEM252, TMPRSS11D, TMSB4X, TNFAIP3, TNNT1, TOMM20, TRAPPC12, TRIM26, TRIM46, TRMT5, TSPYL5, TTC21A, TTYH1, UNG, UPP1, VEGFD, WBP1L, YES1, ZNF395, ZWILCH

Column: ADVS-8-2101458-s006.xlsx-S_Table_8_1_TCGA-Unnamed_403
Caption: Supporting Table 8.1  Click here for additional data file
Genes (232): AAGAB, ABCC9, ACP2, ACSF2, ACSL1, ACTR3C, ALCAM, ALDH2, AMER1, AMOTL1, ANAPC5, ANKRD46, ANXA3, AP2M1, APOH, ARCN1, ASL, ATP11B, ATP1A2, ATP8B2, AUH, BICDL2, C2, C9orf152, CARD19, CCL19, CCL21, CCNB1, CD53, CD63, CD72, CDC14A, CDKAL1, CDKN1A, CHAD, CHCHD10, CLASP2, CLDND1, CLN6, CNP, COPG1, COPS3, CPOX, CRYAA, CUBN, CXADR, CYP24A1, DFFA, DHRS11, DIAPH3, DLL4, DNPH1, DZIP1, EIF4A3, ENPP2, ERBB3, ESD, FAM161B, FAR1, FASN, FBLIM1, FBLN1, FBP2, FDPS, FEN1, FNTA, FRMD6, GCDH, GGT5, GINS4, GPR183, GPSM2, GSTM2, GSTM4, GYG1, H2AZ2, HDAC5, HDAC7, HLA-DQA1, HOMER3, HRH1, ICAM1, ID4, IFIT3, IGFBP5, IL6ST, INCENP, INPP1, IPMK, ITCH, ITGAE, ITPKA, KCNE1, KCNJ2, KIR2DS2, KNSTRN, KREMEN1, LILRA2, LMNA, LONRF1, LSM14A, LUM, MACROD1, MALT1, MAMDC2, MAML2, MAP3K7, MCUB, MITF, MLPH, MOB1A, MOB3A, MUC19, MUC22, MYO1B, MYOD1, NACC2, NAV3, NCALD, NDUFB3, NECAB2, NELL2, NFASC, NFAT5, NFYB, NME7, NOAZFP, NOTCH1, NPFF, NRIP1, NT5DC2, OAS3, OR8S1, OR8U8, ORC3, PAK2, PEA15, PGRMC1, PHYH, PIGA, PIGF, PKP4, PLAAT3, PLCL1, PLS3, POMGNT2, PPFIA1, PPP4C, PRDX1, PRR11, PSEN1, PTP4A2, PTPN6, PTS, RAB29, RAB4A, RAD18, RAD54B, RALA, RBBP9, RBCK1, RBPJ, RBX1, REN, RFTN1, RGS20, RILPL2, RIT1, RNF10, RPAP3, RPH3A, RPS14, RPS29, RPS6KC1, RTN3, SCN9A, SCNN1B, SERPINE1, SERPINH1, SERTAD2, SFRP2, SHE, SLC44A1, SLC6A5, SLC7A11, SLC7A5, SPON1, SPRED2, SQOR, SRP14, STK3, STS, STX16, STXBP2, SVIL, TERB1, TFAM, TFDP1, TFPI2, THUMPD3, TIMCC, TIMM17B, TIMM22, TJP2, TMEM147, TMEM160, TMEM222, TMEM258, TMEM50A, TMPO, TNRC6B, TP53, TPD52, TRIP6, TRIR, TRMT10A, TRMT10C, TSR3, TUBB2A, UBE2M, UGGT2, UNC93A, VAMP7, VPREB3, VPS35, WWTR1, XPA, YAF2, YKT6, ZNF185, ZNF280B, ZNF518B

Column: ADVS-8-2101458-s006.xlsx-S_Table_8_1_TCGA-Unnamed_404
Caption: Supporting Table 8.1  Click here for additional data file
Genes (235): AATF, ABLIM1, ACTBL2, ADAM15, ADO, AGRN, AIM2, ANKRD12, ANO1, APEX1, ARHGAP1, ARHGAP10, ARLN, ATM, ATP6V1E1, ATPAF2, ATR, BLTP3A, C1QTNF7, C2CD5, C6orf132, CAMKK2, CASP1, CBLN1, CCND2, CCR2, CCR7, CCT2, CD44, CD47, CDC27, CDC42EP4, CDC7, CDKN2D, CENPU, CFAP73, CHD3, CHKA, CHST11, CIBAR1, CIMAP3, CKMT2, COL5A1, CPSF6, CRISPLD2, CSRP1, CTF1, CUL7, CYC1, CYP1A2, DAPP1, DBF4, DISP1, DNMT3A, DPP7, DUSP6, EBNA1BP2, EFHD1, EGLN1, ELN, ELOVL6, EMP1, EMP3, EPHX2, EZHIP, F2RL2, FAM107B, FBN2, FHL3, FIGNL1, FMOD, FPR1, FZD2, GALNT12, GCLM, GHITM, GNAO1, GOLGA4, GORAB, GPR68, GRID2, GRIN2D, GRP, GSTA3, GSTA4, GSTP1, GTF3C2, HEATR1, HEY1, HLA-DPA1, HMGA2, HMGCS2, HRH2, HSD17B4, HSPA8, IFI27L1, IFITM2, IGFBP2, IGFBPL1, IHH, IL33R, IL5, IMPACT, IQGAP1, IRAK1, ITGB3BP, JUN, KCNA4, KCTD12, KGD4, KIF13B, KIR3DL1, LAMB2, LAMTOR5, LEPROTL1, LIPA, LRFN5, LYL1, MAL, MAML1, MANBA, MAPK14, MATN2, MCOLN3, MDM2, MDM4, MELK, MRPL52, MUC3A, MX2, NCAPG, NCKAP5, NDUFA2, NEK7, NELFE, NFE2L3, NFIA, NFYB, NKD2, NR4A1, NREP, NRROS, OAF, OAS2, OR4K15, OR6S1, PANK3, PARP1, PCNA, PDGFA, PDGFRL, PIGB, PLAUR, PNO1, PNPLA3, POLDIP2, PRDX1, PRR16, PRR7, PTCH2, PTP4A2, PTPRF, PTPRG, PTTG1, PVR, RAB19, RAN, RASA2, RCN3, RECK, RELB, RFLNB, RFX5, RIGI, RIIAD1, RRAGC, RRBP1, RRM1, RRP1B, SBF2, SCAMP1, SCG5, SDC2, SEC63, SEMA3B, SEMA3E, SEMA6A, SERPINA3, SERPINE1, SERPINI1, SFTPA2, SIRT1, SLC1A1, SLC25A4, SLC28A2, SLC7A7, SMARCC1, SNX18, SORL1, SPATS2, SPEF2, SRGAP3, SRP19, SRP68, STARD10, SYNJ2BP, TAF8, TAP1, TARS2, TCIM, THOC6, TICRR, TIMELESS, TJP2, TKT, TMEM121, TMEM132E, TMEM14C, TMEM167A, TMPRSS11E, TNXB, TPM4, TRIM42, TRMT5, TRPC3, TSFM, TSPAN4, TXNL4A, UBTD2, USP32, USP46, UTP25, VEZF1, WDR26, ZFAND3

Column: ADVS-8-2101458-s006.xlsx-S_Table_8_1_TCGA-Unnamed_405
Caption: Supporting Table 8.1  Click here for additional data file
Genes (230): ABLIM1, ACKR1, ACOX3, ADAP2, ADNP, AKAP1, ALOX5AP, ANKMY2, ANXA7, ARHGEF11, ASB15, ATMIN, ATP10A, ATP12A, ATP6V1H, AVP, B3GNT2, BTRC, BUB3, CA8, CABP1, CALD1, CAMK2B, CCT6B, CDKN1B, CDS1, CEP57, CEP85, CES2, CHCHD7, CKAP2, CKAP5, CLDN1, COBL, COL1A1, COL6A2, COX7A1, COX7A2L, CPE, CPEB4, CPXM1, CREG1, CRTC2, CRYBG2, CSNK1E, CSPG5, CTSZ, CUL3, CUTA, DNAJC28, DPH5, DPM1, DTL, DUSP4, DYNLT3, DZANK1, E2F3, EBI3, ECE2, EDNRA, EHBP1L1, ELOVL7, ENPEP, ENPP1, ENTR1, ESCO2, ETNK1, FADD, FAM81B, FANCL, FAS, FBXO31, FCGR2B, FKBPL, GDF11, GGA1, GGPS1, GOLGA1, GOLM1, GPX3, GYS1, H2AC13, HCFC2, HK2, HPS1, HTR1A, ICMT, IGSF3, IL33R, IL36A, INPP4B, INTS8, ITGB7, JADE1, KCNN3, KDM6B, KHDRBS3, KIR2DL1, KIR3DL2, KLF10, KLF4, KLF8, KLHL5, KLK7, KRT23, LAMB1, LGALS2, LLGL1, LRIG1, LRPAP1, LRPPRC, LYN, MAD1L1, MAGI3, MAP2K3, MAPT, MDN1, ME3, MESP1, METTL13, MFAP4, MMP1, MOS, MTHFD2, MTHFD2L, MUC4, MYCN, MYD88, MYH3, NALF1, NDUFB5, NEK7, NFATC3, NOL7, NQO1, NR4A3, NUP153, ODAD2, OGFRL1, OR6F1, PACRG, PANK1, PAPOLA, PARP9, PDCD4, PDLIM1, PER1, PHGDH, PHTF1, PINK1, PLA2G6, PLAA, PLAUR, PLCB2, PLIN2, POLA2, PPARD, PPARG, PPP1R11, PPP2R5C, PPP2R5D, PRKAR2B, PRODH2, PTCD3, PTPN22, PTX3, R3HDM4, RAD54L, RASAL2, RASSF5, RELN, RERE, RHBG, RHEB, RITA1, RNF114, RUNX1, S100P, S1PR4, SCAF11, SERPINI2, SGCD, SH3RF1, SLC25A36, SLC28A1, SLC38A1, SLC44A4, SMC4, SNCG, SOCS3, SQSTM1, SRC, SRP54, SSBP2, ST3GAL2, STRAP, STX5, TAP2, TBC1D23, TBL1XR1, TBL2, TBX6, THNSL2, TIMM23, TMEM109, TMEM187, TMOD2, TMT1A, TNFRSF1A, TNS3, TRA2A, TRAF4, TRPC6, TUBA1A, TWIST2, UBA2, UBE2E3, UBR2, UBR5, UFM1, UPP1, VAT1, VEGFC, WDR55, WDR90, YES1, YIPF6, YWHAG, ZBTB34, ZBTB38

Column: ADVS-8-2101458-s006.xlsx-S_Table_8_1_TCGA-Unnamed_406
Caption: Supporting Table 8.1  Click here for additional data file
Genes (231): ABCC4, ACO1, ACO2, ADAMTS18, ADAMTS6, ALDH1L2, AMIGO2, ANKMY2, ANKRD49, ANXA1, API5, ATG3, ATP6V1B2, BACE2, BCL11A, BIRC3, BLOC1S1, BOP1, C1orf54, CA6, CADM2, CAV2, CBL, CCDC82, CCDC85B, CCND3, CCNF, CCNG1, CCNYL1, CD22, CD27, CDH15, CDK1, CFB, CHMP1B, CHPT1, CHST2, CITED1, CLDN4, CLPTM1L, COL3A1, COPS2, CPSF3, CSAD, CTSZ, CYB561D2, CYGB, CYP2E1, DARS1, DBNDD1, DCK, DCTN4, DCTPP1, DDAH1, DEDD, DEK, DEXI, DGKI, DHFR, DHX36, DNASE1L1, DPYD, DRAM2, DTD1, EEF1AKMT1, EEF1B2, ELOA, ELOC, EVL, FAM163A, FASN, FASTKD4, FBLN1, FCGBP, FGD6, FIP1L1, FOXRED1, GABRA2, GADD45G, GALR2, GASK1B, GDE1, GMFG, GNG4, GPD1L, GPRASP3, GUCY1A1, GZMB, H2AC11, H2AZ1, H3C3, HBA2, HEATR1, HNRNPK, HSPB8, HTR1B, HTR3B, IFNB1, IL17RD, IL1B, IL1R2, IL2RG, INTS10, ISG15, ITM2B, KHDC4, KIF23, KLC1, KLRC1, KRT17, KRT20, LAMB1, LMF1, LOXL1, LSM5, LTBP4, LUC7L3, LY75, MAFK, MAP7, MCTS1, MDH1, MED1, MGLL, MIA2, MISP, MOSPD1, MUC5AC, MYD88, MYEOV, NAV2, NAV3, NDC1, NELFCD, NEMP1, NFYB, NOS3, NOTCH1, NPTN, NR2F2, NSMCE3, NUFIP2, OR14K1, OR4E2, PDCD6IP, PDXK, PHF3, PIM1, PINX1, PLA2G4A, PLCD1, PLD1, PLEK2, PLPP2, PLXND1, PMM2, POP4, POU3F3, PPP2R2A, PPP2R3A, PRDX4, PRKCE, PRPF8, PTGR1, PTTG1, PURA, RAB31, RALGPS2, RFK, RPA4, RRAGC, RTTN, SAT1, SBNO2, SEC11A, SERPINH1, SERTAD2, SEZ6L, SEZ6L2, SLC10A7, SLC24A1, SLC2A3, SLC2A9, SLC34A1, SLC35A1, SLC6A12, SLPI, SMARCC1, SNN, SNRNP70, SNRPD1, SOCS3, SPINT1, SRP68, ST3GAL5, STARD5, STBD1, STOM, TAX1BP1, TBC1D24, TBC1D9, TBCD, TCF19, TEAD2, TLR1, TMEM63A, TNIP1, TPMT, TRIM25, TRPM4, TRUB1, TSLIG1, TSPAN6, TUBA4A, TUBB2B, U2SURP, UBAP1, UBASH3B, USP19, UTY, VIRMA, VSNL1, XRCC2, YES1, YIPF4, ZBED3, ZBTB18, ZNF426, ZNF43, ZNF639, ZNF76

Column: ADVS-8-2101458-s006.xlsx-S_Table_8_1_TCGA-Unnamed_407
Caption: Supporting Table 8.1  Click here for additional data file
Genes (228): AASS, ACSL5, ACTA2, ACYP1, ADCY6, ADGRF1, AKAP14, ALDH1L1, ALDH4A1, ANAPC5, APEX1, APOBEC3B, APOL3, ARG2, ARHGEF37, ATF6, BATF3, BBX, BCAT1, BET1, BGLAP, BNIP2, BRCC3, BRIP1, CALCOCO2, CCDC60, CCN2, CCNG2, CDC14A, CDC42BPA, CDH11, CDH2, CDH6, CENPE, CEP55, CHD2, CHGB, CHL1, CHMP4C, CIAPIN1, CIB1, CIITA, CLEC4A, CLIC1, CLPX, COP1, COTL1, CSK, CTNNB1, CTSS, DEGS1, DGAT2, DMD, DNAJA4, DNAJC8, DRC4, DSE, EDEM2, EEF1E1, EGFR, EIF2A, ELL2, ELOB, ENO1, ERBB3, ETS1, EXTL3, FADS1, FARP2, FAS, FERMT2, FGFR1, FLII, GCAT, GMIP, GOLPH3, GRK3, GSC, GSPT1, H2BC11, HADHB, HCAR3, HDGFL3, HDLBP, HIF1AN, HMGA1, HNRNPA0, HNRNPA1, HNRNPC, HOMER1, HOOK1, HOXA5, HS3ST6, HTR1D, HUS1, IFI16, IKZF5, JAK3, JCHAIN, KIF21A, KLF9, KLRD1, L3MBTL4, LEAP2, LGI2, LGR4, LPCAT2, LRRC20, LTA4H, LUZP1, LYST, MADD, MAGT1, MAP3K5, MEAF6, MECP2, MFAP3L, MFN1, MMUT, MRPS21, MRPS31, MS4A2, MTX1, MUC5B, NDUFV1, NEFL, NR2F2, NTN1, NUDT12, OGA, OR10H2, OR2W3, OSBPL9, P2RY10, PACC1, PARN, PDCD11, PDS5B, PGBD5, PI3, PILRB, PLCE1, PLD1, PLPBP, PLXNB3, PPP1R16A, PPP2R5E, PPTC7, PRKAR1B, PRKAR2A, PRRC2A, PTDSS2, PTPN22, PTPRD, RAB9A, RAD54L, RANGAP1, RBM39, REPS2, RGS16, RHCE, RHOC, RNASET2, RNMT, RPL18A, RRP15, RSPO4, RTN4IP1, SDF4, SEC24A, SEL1L3, SERPINB5, SFMBT1, SGTB, SIN3B, SIPA1L1, SIRPA, SLC16A9, SLC24A1, SLC26A7, SMAP2, SMPD3, SNAP47, SP100, SPA17, SPAM1, SREK1, SRP72, SRSF10, STARD13, SUGCT, SYT12, TBC1D1, TCEAL1, TENT5A, TGFB3, TGFBI, THYN1, TLK1, TM4SF1, TMC8, TMEM41B, TMEM91, TNFAIP2, TNNT1, TPRA1, TRAPPC2L, TRIM24, TRMT6, TRMT9B, TSC2, TSPAN13, TTC31, TTF2, UAP1, UBE2A, UBL5, UHMK1, USP18, USP38, VSNL1, VWA8, YME1L1, ZNF226, ZNF277, ZNF280D, ZNF765, ZWINT

Column: ADVS-8-2101458-s006.xlsx-S_Table_8_1_TCGA-Unnamed_408
Caption: Supporting Table 8.1  Click here for additional data file
Genes (231): AAGAB, ACIN1, ACOX2, ACTB, ADAT1, ADCY1, ADCY2, ADGRE2, ADGRV1, ADM, AKNA, ALDH5A1, ALKBH5, ANKRD12, ARG2, ARHGAP15, ARL8B, ARRB1, ARRDC3, ASIC2, ATP11A, ATP5F1C, ATP5MC2, AUH, AURKA, AVPI1, BABAM2, BCL7A, BEND5, BMP6, BOK, BTK, C16orf46, CASP6, CCDC82, CCK, CCL5, CCNE1, CD109, CD300LG, CDC25B, CDH13, CLDN11, CLNS1A, CRHR1, CSDE1, CSF2RB, CSMD1, CUL3, CYP11A1, DCXR, DENND2D, DGKI, DLST, DNAH10, DNAJA2, DOHH, DPT, DTL, DYRK2, EGR1, ELMO2, EMP1, EPAS1, EPHA10, ERBB3, ERP29, EVC, FAH, FANCB, FCGR2B, FOXD1, FXYD6, FYN, G6PC1, GABRB2, GATA2, GBP5, GNB2, GPC4, GPNMB, GPR157, GTPBP2, GULP1, HEG1, HK2, HMGCS1, HOOK1, HOXA6, HPD, HSPA14, HTR1E, IER3IP1, IFIT3, IFITM10, IGSF1, IKBKG, IL1B, IL21R, IL34, IPO13, IRF2, IRF6, ISG15, ISG20, JRK, KATNAL2, KDM3A, KLC1, KLHL20, KLRG1, LEFTY1, LGR5, LRP1, LRP8, LYRM1, MAP4K5, MCC, MCOLN3, MED24, MEF2A, METTL2B, MFSD6, MIMS2, MKI67, MMGT1, MOB4, MORC3, MRPL54, MT2A, MTSS1, MUC20, MUC6, MYBL2, NAA16, NCK1, NHERF1, NT5E, OR2T3, PABIR2, PADI3, PALS1, PAPOLA, PARD3B, PDXDC1, PEAK1, PEX14, PHC2, PILRB, PLCH2, PLK1, PNRC1, POLH, POLR2J, PPAN, PPP1R1A, PPWD1, PRB1, PRPSAP1, PTPN11, PTPN14, PVR, RAP1GAP2, RASD1, RASGEF1B, RASGEF1C, RICTOR, RMND5A, RPL12, RPL21, RRAS, RSPH1, S100A4, SAC3D1, SAT1, SCN7A, SCUBE2, SF3A3, SFRP1, SGPP1, SHISA2, SHISA7, SIGIRR, SIRT5, SLC16A7, SLC22A17, SLC22A5, SLC25A28, SLC30A7, SLC35F2, SLC7A1, SLC9A3, SMAD1, SPACA9, SRPRA, SSRP1, ST14, ST6GALNAC4, STAT2, STRN3, SUGP2, SYNE3, TAC1, TAF1, TAGLN2, TCF12, TFAP4, TFDP1, THRAP3, TM7SF3, TMOD1, TMOD3, TOX4, TRAPPC2L, TRUB1, TSC22D1, TSPYL5, TTC3, TYW1, UBE2F, UFL1, UGCG, VPS37B, VSIG4, WAPL, XPO4, ZAP70, ZFYVE16, ZNF277, ZNF43, ZNF664

Column: ADVS-8-2101458-s006.xlsx-S_Table_8_1_TCGA-Unnamed_409
Caption: Supporting Table 8.1  Click here for additional data file
Genes (224): ABHD1, ACTB, ADGRA2, AEBP2, AGTPBP1, AHCYL2, ANKRD20A1, ANPEP, AQP11, ARHGAP4, ARHGEF17, ASAP1, ASB9, ATP2B2, ATP6AP2, AVPI1, BAZ1A, BLMH, BLOC1S4, C1QL4, C6orf120, CALCRL, CAVIN1, CBY1, CCKAR, CCNH, CCT3, CD47, CD53, CDCA5, CDH2, CDK2AP1, CELF2, CFAP97, CHRNA9, CHST14, CIITA, CLASP2, CLCF1, COMMD1, COMMD5, COPS2, COPS7A, CPSF3, CPT2, CSRP2, CXCL11, CYC1, DDX17, DDX60, DLD, DSP, DUSP3, ECH1, ECHDC1, ECI1, EFNA5, EIF3J, EMILIN3, ENPP6, ENSA, EPHA4, EPHX1, EVA1C, FANCA, FIRRM, FNBP1, FTL, G6PD, GALNT1, GAS6, GEMIN4, GNA15, GNGT2, GRB10, GRP, GSN, GSTCD, HBEGF, HIF1A, HOMER1, HSBP1, HSPA8, HTR1F, IARS1, ICAM1, IDH2, IER3, IFI27L2, IGFBP4, IGFBP5, IL11RA, ITGA3, ITM2B, KIF11, KIF5A, KLK10, KNDC1, KRAS, KRT5, L1TD1, LAMP1, LBP, LTB4R, LTBP2, MAGOH, MAP7D2, MAPKAP1, MASTL, MDFIC, MED20, METRN, MGAT4A, MIS12, MMP2, MPRIP, MRPL18, MSC, MUC7, NAP1L4, NCAPH, NDRG4, NDUFA2, NEMP1, NFATC1, NIP7, NOP2, NPC1, NUAK1, OGFR, OGFRL1, OR10R2, PARP8, PCK2, PDE1A, PGAM5, PHLDB2, PINK1, PIWIL1, PLA2G12A, PLD3, PLEKHA3, PLOD1, PLPP2, PLSCR1, POLI, POT1, PPP1R15A, PPP3CC, PRC1, PRKDC, PTGES, PUDP, RAB6A, RAC2, RANBP1, RARG, RASGEF1B, RBBP4, RBM24, RBP4, RFX2, RGCC, RGMA, RNASE4, ROBO3, RPS6KA5, RWDD4, SKP2, SLC16A1, SLC20A1, SLC25A40, SLC30A5, SLC33A1, SLC8A1, SLFN5, SMIM7, SNAP29, SRGAP3, SSR1, STARD7, STX7, SULF1, SV2A, SVIL, SYK, SYNC, SYNE2, TIMM9, TK2, TKFC, TLE1, TLK2, TMEM117, TMEM140, TMEM150A, TMEM278, TOMM70, TPP2, TREX2, TRIM16, TRIM32, TUB, TUBA1A, TUBB6, UAP1L1, UPP1, USH1G, UST, UTRN, UTS2, VEZF1, VPS26B, VSIR, WDR26, WDR41, WDR72, WWTR1, XCL1, ZC4H2, ZCCHC2, ZEB2, ZER1, ZMYM6

Column: ADVS-8-2101458-s006.xlsx-S_Table_8_1_TCGA-Unnamed_410
Caption: Supporting Table 8.1  Click here for additional data file
Genes (220): ABCA4, ABCB1, ABHD10, ACAT2, ADGRE1, ADGRG1, ALAD, AMN, ANKRD35, APPBP2, ARHGAP35, ATAD2B, ATP13A1, ATP5F1A, ATP6V1A, ATRX, B3GAT1, BMI1, BMP4, BRAP, BRD7, C1S, C3, CAPN10, CBL, CCDC160, CCKBR, CCL18, CCNA2, CCND3, CD44, CDCA2, CDH1, CDS2, CENPA, CETN3, CHAMP1, CKLF, CNOT1, COMP, CPEB2, CRYBB3, CSF3, CYP26B1, DBH, DGKD, DIABLO, DMAP1, DSC2, ECE1, EDC3, EIF3B, EPS8L1, EPYC, ERC1, FAM13B, FAM163A, FAM216B, FANCA, FCGR1A, FERMT2, FGFR4, FZD4, FZD8, G6PC3, GABRA4, GAREM1, GINS2, GLT8D1, GNA12, GOT1, GPC3, GPSM2, GSN, GTF2A2, HAS3, HDAC4, HDGFL1, HGD, HLA-DMA, HNRNPDL, HPSE, HTR2A, IDI1, IFI6, IL10RB, IL7, IMPDH1, ITGA6, JAML, KIF22, KIF23, KLF12, KNTC1, LCN2, LEF1, LRP4, LRRC40, LYSMD2, MAN2B1, MATR3, MCM5, MED12, MED6, METTL13, MICAL2, MKKS, MMP13, MOBP, MRPL33, MRPS6, MSH3, MTCH2, MTPAP, MUC8, NBPF3, NBR1, NDUFB7, NDUFB8, NFIX, NOA1, NOP14, NTAN1, OR2T29, ORC1, OSER1, OSGEPL1, P2RX2, PAPOLA, PCNP, PCSK1, PDE4DIP, PDGFD, PGAP4, PGK1, PGM1, PHB1, PIGA, PJA2, PKMYT1, PLAU, PLIN5, PLXNA2, PMM1, POU4F3, PRIM1, PRNP, PROKR1, PSMD1, PTEN, PTGS2, PTPN13, PTPRF, QSOX1, RANBP3, RBM14, RBM3, RDX, REV1, RGS2, RITA1, RNASEH2B, RRAS, RUNDC3A, RUNX1, SAMHD1, SCIN, SECISBP2L, SERPINE1, SERPING1, SHROOM2, SIGLEC7, SIKE1, SLC27A4, SLC2A3, SLC2A8, SNTA1, SPATA18, SPRING1, SPRY1, SRPX2, SRSF1, SSBP2, SSR2, ST6GAL2, STAT5B, SULF2, TACC3, TARP, THUMPD2, TNFSF8, TP53INP2, TRAF5, TRIB2, TRIB3, TRPM4, TSC22D3, TSR3, UAP1, UBE2C, UPP1, VIM, VRK1, VWA8, WASHC5, WDR33, WDR36, WDR45, XRCC3, YPEL3, ZBTB2, ZEB1, ZFHX3, ZMYND15, ZNF207, ZNF219, ZNF317, ZNF451, ZNFX1, ZW10

Column: ADVS-8-2101458-s006.xlsx-S_Table_8_1_TCGA-Unnamed_411
Caption: Supporting Table 8.1  Click here for additional data file
Genes (219): AADAC, ABCC5, ACE, ACVR1, ACVR2A, ALDH6A1, ALMS1, ANGPT1, APCDD1L, ASB8, ATAD1, ATP5MC3, ATPAF1, AVPR1A, BACE2, BBS9, BCL10, BORA, BRD8, C1R, C3AR1, CALU, CAPN13, CASK, CCDC3, CCL3, CD55, CDC42, CEP295, CFDP1, CFH, CGN, CH25H, CHAC1, CHST3, CLEC11A, COL6A2, COX7A2L, CR1, CUL1, CX3CR1, CXCL2, CYB5R1, CYP1A1, CYP2A6, CYTH1, DBF4, DBI, DBT, DEGS2, DHRS4, DNAH5, DNAJC5, DPH5, DTNA, EBF1, ECEL1, EIF5, EIF5A, ELOVL2, EPB41L2, ERLIN1, FADS3, FAM174B, FAM216A, FBLN5, FGB, FLRT2, FLVCR1, FRMD4B, FRMD8, GABBR2, GALC, GCH1, GDF3, GDF9, GEMIN5, GLRX, GNAZ, GOLGA7B, GZMA, HCFC1, HOXD9, HRH1, HTR2B, IFIT1, IGIP, IL13RA1, IL1R1, IL1R2, IL27RA, IMPA1, INPP5B, ITPR1, JAM2, KDM2B, KLHDC8A, KPNA1, KRT76, LHX8, LILRB1, LILRB3, LMBRD1, LSM11, MAOB, MB, MBD3, MBLAC2, MBTPS1, MDM4, MED25, METTL4, MGAT1, MID2, MNDA, MOXD1, MRPS34, MT1H, MUCL1, NAP1L1, NCBP2, NCBP3, NCEH1, NELFE, NINJ1, NKX1-2, NKX2-3, NMU, NOL7, NPTN, NPTX1, NUDT6, OR6V1, OSBPL8, P4HTM, PALB2, PGBD5, PGM3, PIAS1, PIGQ, PLAC8, PLEKHF2, PLK2, POLR2K, PPIP5K2, PRPSAP2, PRXL2A, PRXL2C, PTPN14, RAB11FIP5, RAB5A, RASSF3, RBFOX2, RBM25, RBM4, RBM47, RGS5, RNF123, ROR1, RPS6KA5, RTTN, RXRG, SAP30, SCD, SENP1, SERPINB7, SETD7, SFXN3, SLC38A5, SLC41A3, SLC4A10, SLC7A3, SLC8A1, SMC3, SNRPE, SPARC, SPIDR, SPINT1, SPRED2, SRPX2, SSR3, STARD13, STK11, SUMO1, SYNCRIP, TCF7, TENM2, TGM1, TGM2, THAP1, THRA, TIMP1, TMED4, TMEM201, TMX1, TNNT2, TOPAZ1, TPI1, TRAF6, TRIM16, TSC22D2, TWSG1, TYMS, UBLCP1, UBXN2A, UCK2, USP39, USP53, WNT3A, WNT9A, WTAP, XPO5, YIF1A, ZG16B, ZNF10, ZNF143, ZNF274, ZNF404, ZNF706

Column: ADVS-8-2101458-s006.xlsx-S_Table_8_1_TCGA-Unnamed_412
Caption: Supporting Table 8.1  Click here for additional data file
Genes (220): AATF, ABT1, ACACB, ACOT7, ADCYAP1R1, ANKRD16, ANP32E, APLP2, ARHGAP45, ARHGAP8, ASAP2, ASCL1, ATF7IP, ATP5F1C, ATP6V1F, ATXN10, AVPR2, BHLHE40, BOLA1, C1QTNF3, CACNA1D, CCNB2, CCPG1, CCT7, CD1B, CDK19, CDKN1A, CENPU, CERCAM, CERS5, CHD1, CHMP1B, CLNS1A, CMSS1, COL2A1, CPD, CPSF1, CPT1A, CRADD, CREB3L2, CTSZ, CYB5R1, CYP11A1, DDB2, DIAPH1, DLAT, DNAJA2, DRAM1, DRC10, ECE1, EEF1D, ELOVL2, EPM2AIP1, EXTL3, F2RL3, FARS2, FBP1, FBXW7, FLCN, FMO1, FOXN3, GABBR1, GADD45B, GLI3, GNA11, GNAI1, GPI, GPR160, GRB14, GRIA1, H4C3, HADH, HAUS3, HCCS, HEATR3, HIBCH, HOOK2, HOXC13, HTR2C, IFT46, IFT70A, IGBP1, IGFBP4, IGSF3, ILF3, IRF1, ISG15, ITM2B, KALRN, KATNIP, KIF20B, KIT, KPNB1, KRT19, LRMDA, LRRC57, LSM11, LSM14A, MATK, MBP, MDH2, MID2, MORF4L1, MRM2, MSH6, MT2A, MTSS1, MUL1, MYH9, MYRF, NAA20, NALF1, NAMPT, NCOA3, NFE2L3, NMRK1, NOCT, NOTCH2, NPAS2, NUP107, OBSL1, OPHN1, OPRD1, OR2A12, OR7C1, OVGP1, OVOL1, P4HA1, PAQR3, PCDHGA2, PDCD11, PFKFB1, PGAM2, PHF19, PIK3IP1, PIM1, PIMREG, PJA2, PKN2, PMEPA1, PNP, PPP2R5C, PRAC1, PREB, PRKAG2, PRMT2IP, PROM1, PRR11, PSD4, PTGS2, PTPN6, RAB3IP, RAB7A, RAD23B, RBP4, RCC1, RETSAT, RFC5, RGS5, RHBDF1, RNASE2, RPL14, RPL22, RPL32, RPL6, RPS27L, RPS6KB1, S100A9, SALL2, SECISBP2, SHCBP1, SIX6, SLC25A13, SLC25A25, SLC27A5, SLC2A4RG, SLC2A6, SLC33A1, SLC35A3, SLX1B, SMG7, SOCS5, SPON2, SPRING1, SSR4, SUDS3, TCEAL1, TCF3, TFRC, TGM2, TINAGL1, TM6SF2, TMEM151B, TMEM39A, TNIP3, TOMM20, TOPBP1, TP73, TPO, TPP2, TRAM2, TRIM41, TRIO, TSC2, TSPYL4, TUBB3, TUSC1, TUT7, TWF1, TXNDC9, VAV1, WWC3, WWP2, ZDHHC13, ZEB2, ZFR, ZNF219, ZNF557, ZNF608, ZNF638

Column: ADVS-8-2101458-s006.xlsx-S_Table_8_1_TCGA-Unnamed_413
Caption: Supporting Table 8.1  Click here for additional data file
Genes (224): ABCE1, ACLY, ACOX2, ADARB1, AKAP19, ALOX5AP, ANXA3, ARAF, ARFGAP1, ARID5B, AURKA, BAG2, BASP1, BGN, BIN2, BTAF1, CACNG2, CCDC78, CCNE1, CCNE2, CDC45, CDCA5, CEMIP2, CENPA, CENPM, CEP120, CFAP45, CLN8, CNOT4, COBL, COCH, COL4A5, COQ6, COX7A1, CRACR2A, CREB1, CSK, CSTB, CUL3, DGKB, DIAPH2, DLST, DNM1L, DNM3, DPCD, DUSP5, EIF1, EPS8L3, EVI5, FAABTP, FAM89B, FBL, FBXW11, FEM1B, FOXD1, FTH1, FUS, FZD1, GABRA1, GBE1, GCC2, GLS2, GLT8D1, GNAS, GOLGA4, GOLM1, GPR35, GRK5, GTF2E2, H2AX, HIPK2, HMGXB4, HNF1B, HRH1, HSDL2, HTR4, IGFBP3, IMMT, IRF1, ISG20, ITFG2, ITPKA, ITPRIPL2, KCNC2, KIAA0040, KIF3C, KLF5, KLF6, KPNA2, KRCC1, LAMP2, LDB2, LIMCH1, LYRM9, MAF, MARCKSL1, MASP1, MB, MGAT3, MKNK2, MOCOS, MPL, MRPL1, MRPL41, MRPL58, MRPS22, MSN, MSRB2, MTF2, MYG1, MYO10, NEURL2, NFS1, NKX6-2, NQO2, NR1H4, NRDE2, NSD2, NSMCE4A, NT5DC2, NUDT21, NUP62, ODC1, OR2A1, OTUB2, PARG, PARM1, PAXBP1, PDCD7, PDE9A, PDPN, PFN2, PIGQ, PIH1D1, PIP5K1B, PKN2, PLA2G4A, PLPP3, PNPLA2, POLA1, POLDIP3, POLE, POLE2, PPIF, PPP1R12A, PRPF4, PRX, PTN, PTPRJ, PURA, R3HDM1, RAB27A, RAB40C, RAD50, RASSF8, RCBTB1, REEP3, RFX3, RGS3, RNF10, RNF170, RNF19A, RNPS1, RPRML, RUSC1, SDC2, SDK1, SENP6, SERINC3, SERPINF1, SETD1A, SF3B1, SIAH1, SKA1, SKP2, SLC16A3, SLC20A2, SLC22A6, SLC25A33, SLC35D2, SLC37A4, SLC7A5, SLC7A7, SMAD5, SNTG1, SPATA17, SREBF2, ST6GAL1, STARD7, STIM2, STK25, STT3B, TAAR5, TAF10, TAGLN, TBL3, TFCP2, TFPI, TGIF2, TGM3, TIMM17A, TMX1, TOGARAM2, TPST1, TRIB3, TRIM9, TTC9C, TUBA1A, TXNRD1, UAP1, VANGL1, VCL, VEZF1, VPS35, VPS35L, WFS1, WNT10B, ZCCHC7, ZIC1, ZNF232, ZNF280D, ZNF326, ZNF331, ZNRF1

Column: ADVS-8-2101458-s006.xlsx-S_Table_8_1_TCGA-Unnamed_414
Caption: Supporting Table 8.1  Click here for additional data file
Genes (217): ABLIM1, ACHE, ACOX3, ACTG2, ACTR1B, ADAM17, AFF4, AHCY, AKAP11, AKAP3, APOA2, APOL3, APTX, AQP1, AREG, ARHGAP24, ARHGDIB, ATF1, ATP1A3, ATP23, ATP5F1A, BAX, BCAR3, BCL2L1, BIRC3, BMP8B, C1QTNF7, C9orf40, CALML5, CAMK2G, CASP1, CAV1, CCP110, CDADC1, CDCA7, CDHR5, CDR2L, CENPL, CEP350, CFAP74, CNDP2, COL4A2, COL4A5, COL8A1, COQ10B, CPOX, CPSF2, CPT1C, CRKL, CYP2R1, DAPK2, DARS1, DBP, DDA1, DDIT4, DEF8, DLG1, DLGAP2, DUSP6, EIF2B4, ELFN1, ELOA2, ENC1, ERMP1, EVA1B, EXO5, EXOG, FIGN, FLT3LG, FOXC1, GATA2, GBP2, GFPT2, GM2A, GPHN, GPNMB, GSS, GTPBP4, GUCY1A1, H2AC16, H2AC17, H2AX, H4C13, HLA-E, HOXC8, HS3ST3B1, HTATIP2, HTR5A, IARS1, IDS, IER5, IFI44, INF2, IQGAP3, IRF7, ISG20, KAT2B, KCNS2, KDM7A, KIF21B, KLHL41, KLK10, KLKB1, KPNA3, LAMB3, LIF, LIMS1, LOXL2, LPAR2, LSM3, LTBP3, MAB21L3, MAFB, MAGI2, MAPK8IP1, MBD6, MBTPS2, MCM2, MEF2A, MEIG1, METTL22, MNT, MRAP2, MRPL44, MTMR3, MTRFR, MYDGF, MYL4, MYOF, NAV3, NDUFA2, NDUFB8, NDUFS7, NKX3-2, NNAT, NUDT10, OCLN, ORAI3, OXCT1, OXR1, PDE4A, PDE4B, PEX3, PFN2, PGF, PIGO, PIKFYVE, PIM3, PIP4K2A, PKD1, PKM, PLXDC1, POLR2B, PPBP, PRDX6, PREX1, PRTFDC1, PSMC4, PTPN20, PTPRJ, QRFP, RAB4B, RALB, RAP1B, RBBP6, RHOA, RIOX2, RNF216, RPL37, RRM2, RSF1, SAMD9L, SEC22C, SEC61A1, SELENOK, SERPIND1, SERPINH1, SETDB2, SLC12A2, SLC20A1, SLC22A8, SLC30A2, SLC30A6, SLC4A4, SPARC, SPDL1, SRSF3, SSB, ST6GAL1, TAB2, TAF1, TAF15, TAF1D, TBCA, TCEAL3, TFCP2L1, TGM4, TMEM125, TOMM5, TRAF1, TTC3, UBAP2L, VDR, VEGFA, VOPP1, VPREB3, WSB2, ZDHHC13, ZEB2, ZFP91, ZMIZ2, ZNF248, ZNF335, ZNF445, ZNF821, ZSCAN2, ZWINT
